Source: Rummagene, which extracts columns of genes from supplementary tables. Genes are given as human symbols even where the study used another organism, and not in the table's order.

Genes (10): CRP SLC27A2 FABP4 RCAN1 MTPAP CRHR1 CAPN1 TFAM UCN3 DHCR7
Column: ijbsv06p0691.nxml--Symbol
Caption: three classes of adipose tissue depots using a Wagyu x Limousin reference population (Table **2**)  Functional genes associated with subcutaneous (SAT), internal (KPH) or intramuscular adipose tissue (Marb) depots discovered in a Wagyu x Limousin reference population 49*ABCA1 APOE BAK1CAPN1CRHR1CRPDHCR7FABP4PAPD1RCAN1PON1 SKIV2LSLC27A2TFAMTFBM1UCN3

Paper: PMC2990072
